Paper: PMC10002707
Gene lists read by software from the paper's tables and supplementary files (Rummagene). Names were converted to human gene symbols, whatever the organism studied; row order is not kept.

Column: nihpp-2023.02.24.529987v1.nxml--Gene
Caption: in processes like cell differentiation and growth (see top 10 of those genes in **Table 2**)  Top 10 genes significantly differentiated between cell types in expression variance while not in mean (p > 0.01) in REML, meanwhile significantly differentiated in variance in HE, with CTP datap(variance)aNDUFB4NUTF2SLX1AEIF4A1ATP5J2TFPI2SMAP1NDNKRT10NDUFA1
Genes (10): ATP5MF, EIF4A1, KRT10, NDN, NDUFA1, NDUFB4, NUTF2, SLX1A, SMAP1, TFPI2
